Paper: PMC4059877
Source: Rummagene, which extracts columns of genes from supplementary tables. Genes are given as human symbols even where the study used another organism, and not in the table's order.

Column: 1756-8722-7-43.nxml--Gene_symbol
Caption: SNP with minor allele frequency (MAF) greater than 0.05 in Caucasian population. The remaining **4**  Leukemia-associated genes with polymorphisms in 3′UTR (minor allele frequency in caucasians > 0.05)KRASLMO2LPPMLF1MLLT11NBNNEDD4NF1NQO1P2RX7PBX1PMLRUNX1RYR2SEPT9SETBP1SKA1STRN4TAL1TCF3TCL1BTLX1ZBTB16ZNF230
Genes (25): ABL1, CCND2, ACOXL, BRCA2, IRF1, IRF4, ARNT, KDSR, ATM, CEBPA, BCL2L11, CCND1, ARHGAP26, ABL2, DEK, BCR, BCL2, KMT2A, TIGAR, KIT, IKZF1, IRF8, BCL3, ETV6, BAX

Column: 1756-8722-7-43.nxml--Gene_symbol_1
Genes (24): STRN4, LMO2, MLLT11, TCF3, TAL1, RUNX1, TLX1, SETBP1, P2RX7, SEPTIN9, PML, KRAS, RYR2, MLF1, NQO1, PBX1, SKA1, ZNF230, NEDD4, NBN, NF1, LPP, ZBTB16, TCL1B
